Paper: PMC12593228
Gene lists read by software from the paper's tables and supplementary files (Rummagene). Names were converted to human gene symbols, whatever the organism studied; row order is not kept.

Column: v1.xml-Table_2-Gene
Genes (15): CD2AP MS4A4A APOE SCIMP SORL1 MME BIN1 EED UNC5CL ABCA7 USP6NL TNIP1 WNT3 CR1 TMEM106B

Column: v1.xml-Table_3-Gene
Genes (6): TNIP1 MME ADAMTS1 SHARPIN UNC5CL APOE
